Paper: PMC12441781
Source: Rummagene, which extracts columns of genes from supplementary tables. Genes are given as human symbols even where the study used another organism, and not in the table's order.

Column: PS-81-6255-s003.xlsx-THA1-Unnamed_0; PS-81-6255-s003.xlsx-PR1-Unnamed_0; PS-81-6255-s003.xlsx-PAL-Unnamed_0
Genes (11): ACKR2, C12orf57, C2, C3, C4A, C5, C6, C7, C9, DIO2, MAB21L3
